Paper: PMC11546284
Gene lists read by software from the paper's tables and supplementary files (Rummagene). Names were converted to human gene symbols, whatever the organism studied; row order is not kept.

Column: itt-13-617.nxml-Table_6-Exposure; itt-13-617.nxml-Table_7-Outcome
Genes (5): SULT1A1 CST5 CCL19 IL7 CX3CL1
